Gene lists read by software from the paper's tables and supplementary files (Rummagene). Names were converted to human gene symbols, whatever the organism studied; row order is not kept.

Genes (16): AFP ALB CYP1A2 CYP2A6 CYP2B6 CYP2C9 CYP2D6 CYP3A4 FOXA2 GAPDH MGST1 NNMT SOX2 UGT1A1 UGT2B15 UGT2B7
Column: oncotarget-06-44452.nxml--Gene_symbol

Paper: PMC4792568
